Paper: PMC4941325
Source: Rummagene, which extracts columns of genes from supplementary tables. Genes are given as human symbols even where the study used another organism, and not in the table's order.

Column: oncotarget-07-16420-s002.odt-Table2-Supplementary_Table_2_Diagnostic_performance_of_all_64_single_autoantibody_markers_for_detecting_colorectal_neoplasms
Caption: diagnostic performance of all 64 autoantibody markers for detecting colorectal neoplasms is shown in **Supplementary Table 2**
Genes (50): ACRBP, AIMP1, ANXA4, BIRC5, CALU, CCNB1, CCND1, CDKN2A, CEACAM5, CTAG1B, CTAG2, DCT, DDX53, GAGE7, GRINA, HMGN3, HSPA2, HSPA5, IGF2BP1, IGF2BP3, IMPDH2, KRAS, MAGEA1, MAGEA3, MAGEA4, MAPKAPK3, MDM2, MIA, MLANA, MPHOSPH6, MTDH, MYC, PMEL, PSCA, REG3A, RPH3AL, RPL13, SAG, SDCCAG8, SEC61B, SNAP25, SPAG9, SPANXA2, SSX2, SSX4, TP53, UBE2D1, UBQLN1, UCHL3, VIL1

Column: oncotarget-07-16420.nxml--Antigen
Caption: of all 64 autoantibody markers for detecting colorectal neoplasms is shown in Supplementary Table **2**  Diagnostic performance of the top 21 single autoantibody markers for detecting colorectal neoplasmsSE for CRC†TP53IMPDH2MAGEA4RPL13MDM2CTAG1RPH3ALANXA4MTDHTPM3_iso1ERBB2_C_termIGF2BP1MIADDX53HMGN3CALUKLK3_iso1REG3ACTAG2ERBB2_N_termMAGEA3
Genes (17): ANXA4, CALU, CTAG1B, CTAG2, DDX53, HMGN3, IGF2BP1, IMPDH2, MAGEA3, MAGEA4, MDM2, MIA, MTDH, REG3A, RPH3AL, RPL13, TP53
